Source: Rummagene, which extracts columns of genes from supplementary tables. Genes are given as human symbols even where the study used another organism, and not in the table's order.

Genes (15): CDKN1A CNOT1 FADS2 FOXN3 KCNE1 KCNH2 KCNJ2 KCNQ1 KCNQ4 KIAA1755 KLF12 LITAF NME7 RPL22 SLC4A3
Column: hcg-13-e002774-s002.xlsx-3_Sex-Supplementary_Table_3_Sex-stratified_analyses_for_QT_dynamics_during_exercise

Genes (17): CDKN1A CNOT1 FADS2 KCNE1 KCNH2 KCNJ2 KCNQ1 KCNQ4 KIAA1755 KLF12 LITAF NME7 NOS1AP PRKCA RPL22 SLC35F1 SLC4A3
Column: hcg-13-e002774-s002.xlsx-4_Overlap_QT_interval-Supplemental_Table_4_Overlap_between_loci_associated_with_QT_dynamics_during_exercise_and_recovery_and_resting_QT_interval

Genes (23): CDKN1A CEP85L CNOT1 FADS1 FADS2 FEN1 KCNE1 KCNH2 KCNQ1 KCNQ4 KLF12 LITAF MYRF NDRG4 NME7 PRKCA RNF207 RPL22 SCN10A SCN5A SETD6 SLC4A3 TMEM258
Column: hcg-13-e002774-s002.xlsx-6A_VEP-Unnamed_12; hcg-13-e002774-s002.xlsx-6A_VEP-Unnamed_13; hcg-13-e002774-s002.xlsx-6A_VEP-Unnamed_29

Genes (6): FADS2 KCNE1 KCNQ1 KIAA1755 NOS1AP PRKCA
Column: hcg-13-e002774-s002.xlsx-7_Hi-C-Supplementary_Table_7_Chromatin_interaction_Hi-C_results_for_all_lead_and_conditionally_independent_variants_or_their_proxies_r2_0_8_for_QT_dynamics_loci

Genes (5): C1orf226 LITAF NDRG4 NOS1AP PRKCA
Column: hcg-13-e002774-s002.xlsx-8_eQTL-Unnamed_12

Genes (6): CX3CR1 KCNQ1 PLN SCN10A SCN5A XIRP1
Column: hcg-13-e002774-s002.xlsx-9B_DEPICT-Unnamed_5; hcg-13-e002774-s002.xlsx-9B_DEPICT-Unnamed_6

Genes (19): CDKN1A CNOT1 FADS2 KCNE1 KCNH2 KCNJ2 KCNQ1 KCNQ4 KIAA1755 KLF12 LITAF NME7 NOS1AP PRKCA RPL22 SCN10A SCN5A SLC35F1 SLC4A3
Column: hcg-13-e002774-s002.xlsx-10_Candidate_Genes-Supplemental_Table_10_Candidate_genes_at_loci_associated_with_QT_dynamics_during_exercise_and_recovery

Genes (6): CNOT1 FADS2 KCNE1 KCNH2 SCN10A SLC4A3
Column: hcg-13-e002774-s002.xlsx-10_Candidate_Genes-Unnamed_8

Genes (17): ATP1B1 CDKN1A KCNE1 KCNH2 KCNJ2 KCNQ1 KCNQ4 KIAA1755 KLF12 LITAF NDRG4 NOS1AP PLN PRKCA RNF207 SLC35F1 SLC4A3
Column: hcg-13-e002774-s002.xlsx-10_Candidate_Genes-Unnamed_11

Paper: PMC7439940
